Paper: PMC6790061
Gene lists read by software from the paper's tables and supplementary files (Rummagene). Names were converted to human gene symbols, whatever the organism studied; row order is not kept.

Column: 13148_2019_738_MOESM4_ESM.xlsx-Feuil1-Table_S5
Caption: HIST1low samples (n = 11) from the IPC cohort (see Additional File 1: Table S**4**)  Table S5. GES 81 g, LAM HIST1 16 ‘high (1)’ vs. 11 ‘low (0)’
Genes (74): ABCA5 ABCC6 ADAM8 AK1 ALOX5 ANXA3 ASB9 BCL3 BEND4 BTLA CACNG4 CALD1 CBX2 CD48 CD8A CHST13 CIMAP1B CLEC2D CLEC4A CLU CYBB DYNLT5 EGR3 ENC1 FABP5 FCN1 FZD5 GNLY GPATCH2 GPT2 H1-3 H2AC8 H3C7 H4C15 IL10RA IL6ST ITGA2B ITGB3 JAZF1 KIF13A LAT LDLRAD4 LGALS2 LGALSL MICALL2 MPP7 NCR2 NFKB2 NLRP1 NPW PADI2 PF4 PLA2G7 PPBP PPIL2 PRPS2 RXFP1 S100A12 S100A8 S100A9 SERPINA1 SIRAL2 SKAP1 SLC2A6 SLC44A2 STRN3 SULF2 TGFB1I1 TNFAIP2 TNFSF10 TRPS1 TSPYL5 TUBB1 ZBP1

Column: 13148_2019_738_MOESM3_ESM.docx-0-Gene
Caption: We next asked whether expression of these genes, as a consequence of H**3**  Supplemental Methods
Genes (14): CLEC4A CYBB FCN1 H1-2 H1-3 H1-4 H1-5 H2AC13 H2AC8 H2BC9 H3C7 H4C6 HPRT1 ITGAM
